Paper: PMC12501097 (part 5 of 5)
Gene lists read by software from the paper's tables and supplementary files (Rummagene). Names were converted to human gene symbols, whatever the organism studied; row order is not kept.

Column: 41540_2025_586_MOESM2_ESM.xlsx-PI3Ki-MEKi-geneID
Genes (2467): GRWD1, KLF3, UPK3B, MRPL4, ZC3HAV1, POLR1G, HEATR3, DUSP6, MBNL2, CLIC3, CLCN5, STARD9, SNAI3, EPS8, RASL11A, CALHM5, IFI35, SOX21, ALKBH3, ITPRIP, IFIT2, ABHD4, CLDN11, SYT1, PNO1, RBBP8NL, BICD1, NFKBIZ, CNTN5, LEAP2, SERTAD1, CYP2C9, ELL2, NCF2, TIPARP, KLK1, GPT, FAM114A1, MOV10, PRR15, NME1, APOL1, ZFP36L2, PODXL, LRRC8D, POF1B, AIF1, AGRN, BCAS1, RASIP1, PPM1E, PAK3, BACE2, STK40, DAB2, KDELR3, CCDC102A, NDRG1, MAOA, MOB3C, TM7SF2, IGFBP6, CD83, TP73, KATNA1, CDH2, PCDHGA1, TROAP, RAD18, SBK1, SHC3, ZNF202, CNIH2, ETV1, MTMR11, MUS81, PLP1, SYNE4, TMEM50B, NBPF14, HRCT1, DDX31, DDO, EGR3, BCL2L15, IL21R, CCDC180, FOLR3, METTL8, MYH14, SMTNL2, PWP2, JCHAIN, ME1, TRIM29, SYNPO, ITGA7, ATP8B2, COL6A3, CUL7, PLA2G4C, USP27X, CRELD2, TBX19, USH1G, SH3BGRL, MMP19, ZNF608, ECT2L, PDK2, GRM6, KIF26B, SLX9, SMARCD3, DCUN1D5, PUS1, LTBP3, VASN, DAB2IP, CHST9, SPATA17, ZFAND2A, ACSM3, MRGPRX1, RSL24D1, TXK, APBB1IP, HBEGF, CEP85L, MTFP1, C17orf75, PCDHGA9, WDR81, ABCA3, DGKI, ZFAND1, PHYH, PRKCG, NOSTRIN, DTD1, OVGP1, IFNB1, ZBTB21, TNFRSF10B, ERVK3-1, SPRED3, VRTN, SLC25A15, WASHC2A, SBK2, USP53, REPS1, SERPINB2, UQCC3, CTF1, KLK8, RASGRF2, SBSPON, CPA2, ARHGAP24, MRPS24, ANO7, PLEKHD1, UCP3, LCP1, PHLDB1, SLC19A2, ITLN2, CABP4, GOLGA8R, NAF1, ABCF2-H2BK1, GNG13, AEN, GNE, DLX2, ATP13A5, SACK1A, S100A4, SPOCD1, COLGALT2, CDK3, FOXN1, TTC6, SARDH, DENND3, GARNL3, C8orf33, LGALS3BP, KICS2, FOXA1, TMOD1, C1QTNF3, NEFL, CCDC89, C2orf81, APOBEC2, SP4, S100P, ZNF697, ST8SIA5, FGF1, GPRIN2, STC2, ZNF80, RASSF4, THSD4, CBFB, SLC44A4, CXCR2, SERPINE1, SEMA3B, GNPNAT1, ITM2B, TBC1D4, TNFRSF12A, UAP1L1, RNF112, ESRP1, DRC2, RRP15, EIF4EBP1, VARS1, CEP162, DESI1, SIPA1L3, LBH, CREM, GART, CSMD2, NFE2, PRSS12, MLANA, PTGES, SPATA9, OR7G2, CCN5, NPM3, APOA2, POLN, NREP, LCE5A, XK, TSPAN2, TAMM41, HOXB8, TMCO6, ANGPTL7, SYCP3, CSDC2, S1PR3, GNRH1, LTV1, GBP5, RPL22L1, RAB8B, WNT8B, SLC7A1, CDC42EP1, CSTA, SLC7A5, NT5C1B, FRAS1, TMEM44, SCUBE2, SLC1A4, GVQW3, WDR43, TMA16, PRSS1, ITPKA, PPRC1, AP3B2, JAG2, GAL3ST4, MOGAT2, PUS10, CHST3, ST3GAL5, RIMS3, SYT15B, D2HGDH, APCDD1, POU5F2, GPR135, OPRL1, GLIPR1, MC1R, UBAP1L, PLB1, MARCO, SLC2A9, AMPD3, GUCA2A, MYL5, MMP25, PIWIL1, PHLDA1, ZSCAN31, SYNGR4, IGLON5, FAM81A, DPEP1, CA14, GOLGA6L4, TMPRSS4, ZNHIT6, LTO1, EIF3J, STK31, DACT1, TIMM8A, GDF15, AKNA, SMIM22, FAM234A, HCST, PSMG1, STX1B, KCNG1, WT1, EXOC3L2, NNMT, CRYL1, CFAP44, PINX1, PLAC1, TRIM63, SPEG, SLC7A8, PRR15L, GOLGA8B, CD70, IL18, YPEL2, SLC44A3, SLC26A2, ZFPM1, CBLN3, SH3BGR, KAZALD1, SLC46A3, SLC6A19, DRC9, ASS1, EFNA3, LCN12, GREB1, NME1-NME2, SOWAHD, IRF8, MERTK, AKR1B10, GNL3, NSUN5, CTSA, ENTR1, PDLIM5, GLDC, EGR2, IDH3A, SPATA25, CRB2, SELENOP, GGN, MGST3, PIMREG, LPAR5, CPS1, NAIP, SPDEF, ADGRB1, SRMS, GLRX3, UBE2S, SSRP1, UTP6, RHPN1, CA5B, EIF5, RPF2, TLR4, MDFI, PGM1, ENDOD1, SERPIND1, SOWAHC, UBIAD1, THAP8, DNAJB5, APBB3, BATF2, HCAR2, USP13, TIMP2, COQ3, NTMT1, CYP2E1, RCL1, MASP2, OAS2, ETF1, SCN9A, PSG3, ZNF296, RIOK1, CPT1B, EXOSC5, TXLNG, SEC31B, GOLGB1, SDC3, TXNRD1, FOXO4, ARSL, NHERF4, UPB1, HPN, MSMB, MYL3, N4BP2L1, NEDD9, HNF1A, STAT2, CASQ2, TMEM255B, ATF3, TRPM4, MTMR8, MOSPD3, C5, ZNF219, ATG16L2, BST2, EGR1, CADM1, SLC1A5, CXCL16, FBXW10B, BYSL, SNED1, CASQ1, ZMYM3, SPTBN4, RHOBTB1, ZNF569, IQSEC3, IFITM3, PMAIP1, RNF213, MMP21, SCARF2, NOL10, KLF4, RBMS2, GAB1, PDGFRL, SLC22A11, NCEH1, LIAS, IARS1, ORAI3, CASP5, FMOD, TMEM200A, WDR36, PBXIP1, SNU13, GAL3ST2, HSPB6, RIGI, SLC22A5, SAMD9, DHODH, CNFN, B4GALNT3, PPFIA4, NIFK, OSBPL7, NPC1L1, ACY3, ATP13A4, PGAP3, ASIC3, MESP1, CCDC158, FLG2, PRSS3, ATG9B, ZNF48, LAMA5, BPHL, ALOX5AP, MYO18A, MDM4, CLIC4, ERN1, FOSB, SPATA45, MSLN, RNF41, SAV1, AMIGO1, VWA7, DEGS2, DECR1, PPM1M, NOPCHAP1, GABPB1, ZNF114, ITGAX, EYS, CCND1, FAM169A, RIPOR2, PUM3, SNCA, C8G, HIC1, FGF23, GRIK5, ADPRM, TEX101, HPCAL4, FNDC7, ABCD1, S100A9, ISX, HTRA4, PRSS35, BTN3A1, METTL1, SHANK2, APC2, DENND2B, MARS1, MX2, PLXNA4, BIRC7, MTHFD2, HRH1, FUT9, NBPF10, NCKAP5, CCDC80, GGT1, PLEKHB1, EEF2KMT, WNT6, C1QBP, CYP4X1, PSMB9, TMEM156, HOXB3, RHAG, GALNS, COMMD3-BMI1, PYGL, WDR74, LYPD6, LGR5, CTU1, ALPI, APOBR, HAX1, MANF, GATM, SRRM5, SLC5A9, KCNN2, TPP1, AIRIM, UPP1, SFXN3, NOC3L, TMEM163, RAB26, WDR4, CCDC183, TRABD2A, IL1RN, NR2F1, ALX3, KIAA0040, CHMP4C, PSG1, ARHGEF15, GRB10, ANKRD13A, CAPN3, NOCT, SLC14A2, TMEM132A, CATSPERG, ZNF625, DCN, COL5A3, ALDH1A1, AGPAT4, ALKBH8, SPX, DENND6B, HEPH, MXD4, FN3K, TAC3, SDCBP2, CPEB4, ALPG, PPAT, MAP1LC3B2, BOD1, EHBP1L1, KIF12, CTH, DUSP4, ENGASE, GABRA3, IFRD2, FBLN2, RRP1, ACP3, SPTB, VGLL1, AKTIP, PDX1, IFIH1, MYO1D, MFSD2A, TFF1, C1orf116, WDR12, BTC, SLC40A1, VTCN1, ZNF121, ZNF460, LSMEM1, MNMIP1, AFDN, POLE3, LDLRAD2, RIOX2, SLC12A2, IFI16, ENTPD2, TNC, CELSR3, NOX1, ESR1, EXPH5, ARHGEF2, H3C12, BCS1L, FA2H, SLC22A13, PDIA4, ZC3H12B, NBPF20, TNNT1, CYP26B1, TNNI1, PYCR2, HSD3B7, SRGAP3, U2AF1L4, CAV1, UBASH3B, MAPK15, SLC26A9, CISH, DCLRE1A, PKDCC, IFITM2, HERC5, TMC4, TSPAN1, MAB21L4, ATF1, PLCD1, ABLIM2, CPZ, H3-7, APOH, CACNG8, MICAL1, ARHGAP9, CDA, TIMM23B, RAB40A, TNFRSF25, IL31RA, SNX5, TSPO2, TNFSF10, PDE6A, MOV10L1, MYRFL, KRT16, LOC128125814, NOP16, PRODH, CCDC24, EFNB3, SVOPL, POLR2A, GGT6, PANK1, ZSWIM4, LAMA1, SLC25A19, NEURL1, MECOM, PGS1, TNFRSF9, MOCOS, HSP90B1, CEP350, APOL6, FKBP5, MRPS23, COL27A1, GTPBP4, MAPK8IP2, ZNF610, NPIPB15, CGN, RNF144B, COL24A1, PCDH19, RASGRP3, MLXIPL, APOBEC3G, RFESD, ZG16, PRR36, LNP1, LRRN4, MYOM1, QRSL1, MYH2, SLAMF9, ARSF, HGFAC, DUX4, CREB5, PLAAT5, KCNJ16, ACKR2, MYC, HLA-DMA, FHL3, CCDC188, AMELX, KIF26A, LRRC17, CA11, TBC1D3L, VN1R1, ZNF331, MAFF, MYH1, NID1, GPR119, IGFL1, TCOF1, SLC66A3, PCDHGA6, EXOSC8, KLHL31, CPEB1, MSN, SCNN1D, GUCA2B, TNNC1, CYP2C18, ANKRD36C, LYRM9, GSTM4, TLR3, CIBAR1, EFNA4, OASL, RPH3AL, NEURL3, CRISPLD2, GTF2H3, NOS3, CTTNBP2, ESRRG, EVL, ARK2N, TMEM267, JPH2, ADAM8, METTL4, CIART, SPATA32, PPP1R14D, PGLYRP4, ABTB1, RSAD2, IGSF9, EPRS1, KPNA4, GTF3C3, CARS1, GJC1, CXCL9, SPAG1, MST1, SH3TC2, SDE2, IL20RB, KCNIP4, FRMD5, PSPH, PNPT1, RSL1D1, NPIPB6, DDR2, LCA5, FGF5, GRAMD1B, ACAD11, ABCA5, SLC29A1, PLPP3, MAP3K20, HHIP, SEMA6C, YIPF7, TXNIP, ARC, AMIGO2, MGST2, SPHK2, NFAM1, SEC16B, EDN2, CSPG4, INCA1, TMEM178A, CROCC, TARS1, EID2B, PTPRH, SKIDA1, ECT2, H6PD, CFI, HMGA1, ARID5B, CLDN19, PIM1, CDH11, BMP8B, PPM1H, MAP1A, NBPF9, LDLRAD3, H1-4, FKBP7, GOLGA8A, ADCY2, SEMA3E, RSPH1, PRR22, PROM1, NR5A1, SHFL, PCP2, KCNK7, EPHA10, NEU3, MALL, MMP14, CELSR2, LMTK1, MTIF2, TTN, DENND2A, HMOX1, PRRG2, CLCN3, NUCB2, PCOLCE, EDAR, KCNK5, DDR1, USH1C, RIOK2, ADAM18, CAB39L, PSMB8, TMPRSS2, OLAH, NR4A1, CD47, CCNG2, ANKRD18A, ADAMTS6, EFCAB8, SCX, FAM167B, HS3ST3B1, ST3GAL6, HTRA3, CHI3L1, H2AC16, CATSPERE, FAM228B, NPC2, LYAR, CCN1, CEBPB, GABRG2, LGALS2, CLDN16, PPAN-P2RY11, MEIS2, GLIPR2, MAD2L2, MYCN, EML6, UTP15, RBM41, NLE1, EIF2S2, ASAP1, TMEM278, HS3ST3A1, PIP5KL1, ABCA2, TNFAIP3, RNF224, DNAH2, CASP1, DEPP1, CHPF2, PCDHGB7, ACCS, TRANK1, CAPS, FLACC1, PCYT1B, PRKAB2, L3MBTL1, C7orf78, MB, RAPGEFL1, LGALS12, TMEM94, PYROXD1, DACT3, SERPINI1, MYBPC3, AHNAK, MMP1, TMEM121, KIF21B, MTSS1, ZNF485, SLC26A8, SORBS2, ADCY6, NPR2, LPIN2, FOXD4L5, MUC5AC, ZNF280C, NBPF19, ATP8A2, SLC16A8, METTL16, LARS1, GAA, ANKRD34A, EFR3B, RRP9, TIAM1, SLC28A3, SUSD2, WBP1, TRIM67, SCLY, REPS2, JUNB, RHEBL1, H3C6, FRY, AKAP19, KLHL22, PPP1R12B, ARHGEF33, RASA4B, DUOX2, TIMM44, TBC1D30, HSPA2, SIPA1L2, MAP1LC3B, SCFD2, OTUD1, CCNB3, KLF6, RANGRF, SMIM24, HAPLN3, CHCHD4, URB2, CCDC191, LIPC, ACTR3C, PTGDR2, LYG2, RGS6, ZBED3, ABHD8, PNPLA6, IFITM1, FGF20, RHBDL3, MKRN2OS, ICAM4, MMP23B, RP9, ZNF787, ZER1, PIWIL4, FAM89B, GALNT6, SH3PXD2B, CXCL11, NOL7, CCL28, BCAM, GCNT3, SLC4A7, SYNE1, SERPINB8, GAR1, AOPEP, MICALL2, PAGE4, ZCCHC24, SLCO1B3, ARHGAP6, MRTO4, CAPN8, SEMA5A, WFDC8, GNA15, XKR9, ZFTA, REG1A, S100A10, ZDHHC1, GGT7, LYG1, HOXB7, JAG1, KCNC3, STK36, NUFIP1, SOX12, ODAM, SLC25A29, SLC29A3, CRELD1, VEGFA, SLITRK5, LGALS9, CUBN, PLCB2, GJB1, CYP4F8, ENTREP1, TEX11, SLC4A11, VIM, XPOT, BMP5, OSBPL5, NFIL3, NMUR2, OLFM2, TGM2, VSIG2, KLF8, PSG2, GATA6, BCO2, STOM, APOC3, FZD4, PGGHG, YARS1, PLA2G2A, IHH, DKKL1, LPIN3, ARHGEF17, IL11RA, CTRL, ZNF674, FGG, SULT1A4, GPAT3, CRYAB, BDH2, FOS, FCHSD1, PRICKLE4, CYP2W1, CSPG5, ALKBH1, TRIM34, TMEM204, IMPG2, SMTNL1, GAS6, YPEL1, POLR3C, ZNF552, TNS4, NLRP12, JDP2, PPM1N, CD93, GPR37L1, TFRC, VWF, HS3ST5, ERG28, GALR2, MAK16, HSPA8, IDUA, TMEM38B, CECR2, NOP58, EIF2AK3, ARG2, ZSCAN12, SLC3A2, DISC1, POLR1A, TRMT1, TBC1D26, CGNL1, SPRY3, DUOXA1, FCGRT, TREH, NFXL1, EDNRB, CTSK, PRR9, GGTLC3, CDKN1C, PPP2R3A, IGDCC4, PRMT3, AGR2, CX3CL1, IRAK3, USP44, RHBDD1, SLC8A2, ATP8A1, ABCA12, CMPK2, TTC21A, PARP12, ARHGEF40, FAM229A, NUCB1, C11orf86, IGF2, ENPP7, ARMC6, ZNF578, SNURF, NOB1, POLR3K, DHRS2, RASGEF1B, SPRED2, SOAT1, SIRAL2, GPX5, CTPS1, CDH17, PAPLN, CHAC1, DIPK2A, SLAMF7, TTLL3, POLR3G, KCND1, KANK1, RGS8, PARP10, SERPINA3, ERLN, UBR4, JMJD7-PLA2G4B, TIMM9, OAS1, RIMKLB, SHF, ABCA13, TMEM143, PSAT1, AKAP4, TMEM268, DYRK4, MYEOV, GEMIN2, PVR, PRMT1, AKAP12, RAET1L, TMEM139, HIVEP2, CASTOR2, CCDC86, CYP2C8, CLRN3, ABCA9, PMEL, BPIFB1, BHLHA15, LRGUK, TNIK, IL17RE, BCO1, PREX2, MRPS25, SLC23A3, GNB4, SEZ6L2, NATD1, CD300LF, PGF, VSTM4, SEC14L5, RAB11FIP3, NYAP1, F10, MOGAT3, TAF1A, TMEM92, GRB14, MRPL55, BRD4, MRLN, SCML1, DNAH11, SHMT2, TUBGCP3, ANKDD1B, STPG1, ORC2, OGDHL, C1QTNF9B, SPTBN5, YPEL3, HSF4, ORAI2, ATP6V1B1, PLK3, TMTC4, NICN1, KLHL3, BST1, NME7, DES, BICDL1, IRAG1, SEMA4G, RAB5B, NR5A2, ZBTB42, LMF1, PTAFR, KIF25, PLAAT4, CFLAR, NRBP2, BIN2, PNRC1, CLMP, PIN4, CCNH, NPY4R, ARRDC4, PIK3CD, QRICH2, RASSF8, MVP, VWA5A, CEBPG, FAM227A, CDC42EP4, DIMT1, SAMD11, RAPGEF4, SPINK4, PJVK, SLC10A1, HAMP, EIF2S3B, GLB1L2, LASP1NB, PLAT, OSGIN1, SHC4, BEST1, CHRNE, AIMP2, CP, KDM6B, GRIN1, TBC1D9, APLF, HK2, TSEN15, MCRIP2, CIB4, DOCK8, ESR2, VXN, BATF, PCMTD1, PHETA1, ALOX15, GFOD1, CHAD, AMT, HSD3B1, APELA, KCNA10, PTCH2, TXNL4B, ARL14, ENKUR, CALML6, GTF2H2C, EDN3, HYCC2, SLC19A3, SPMIP1, ZNF577, XAF1, POMT1, EIF1, C1QL1, LIME1, KCNH3, MXRA8, SCNN1A, SSTR5, CPAMD8, ADRM1, TSC22D2, SKAP1, OTOG, FMO4, DDIT3, PSG6, ZBTB7C, S100A5, RRP12, BANF2, RETREG1, SLC6A9, ZCCHC8, PPARGC1A, RBM28, IFI27, LAD1, SLC26A6, PDE9A, GDF3, HGSNAT, TRMT61A, GSTA1, RXRA, CRIP2, CBX4, AKAP5, BTF3L4, LTBP2, QPRT, IL1B, GABBR1, NFATC2, LGI4, SYNGAP1, ICAM5, GPD1, LYPD2, MAGED2, IFI6, KCTD20, ASB1, AKR7A3, GEM, TAS2R1, SLC43A1, MMD, SPRED1, MYO1A, TMEM45A, ASIC1, PAQR6, CEACAM5, MMS22L, MAPK11, IFNAR2, FAM24B, ATP1B1, FAM171A2, MUCL3, CC2D2B, ZNF770, SLN, MTMR2, ZDHHC14, FMO5, ELOVL6, VAV1, PRICKLE2, UPK3BL1, P2RY6, SLC67A1, CLPB, IER2, MTHFD1L, CACNB3, XPNPEP2, SLC15A3, PLA2G6, TARBP1, LRRN3, MFNG, HAUS7, PELI3, SNN, DTX3L, NDUFAF4, B4GALNT4, WARS1, VSNL1, TMEM150B, HMBS, CERCAM, MRPL3, MRPL37, ST6GALNAC2, GATA5, UPK3A, ATF4, KMT5C, GPX6, DPF1, NLRP11, STAMBPL1, GCNT4, TIMM10, ADGRG7, RUMY3, ADAMTS9, TLE2, ETV4, ATOSB, TMEM59L, GNRH2, GNG7, UQCC6, DACT2, HSPA1L, COLQ, HSPA4L, FLAD1, MED27, MAPK8IP3, C1QTNF6, AMOT, PNPLA1, SUMF1, ZNF771, FUCA1, PARP14, CTNNAL1, SLC2A1, SEMA3F, ORMDL3, KMT5A, PALS2, NAT2, EPOR, KLHL24, INSRR, TACSTD2, KBTBD3, ATP2A3, ADAMTS14, DPYSL3, KLF9, SHB, C11orf71, BAHCC1, TLDC2, ZNF362, TRAPPC6A, IL16, ZC3H6, RCN3, FST, TFR2, DDX21, CLEC2D, USP3, CACFD1, KLRK1, EMG1, PRNP, TGFBR2, IDO1, TMC5, MUC1, PTP4A1, TGFA, CAP2, ZNF792, NDUFAF2, ALG1L2, MEGF8, FSCN2, MON1A, EIF2S1, C20orf144, DUSP14, CLDN2, IDH2, ZNF593, ADAD2, FBXO15, SSC4D, CLYBL, CHCHD10, PDSS1, AK8, AQP7, NRCAM, WDR3, KCNN1, TSR1, SYCP2, INTU, OR1D2, SMPD1, PFDN2, ABCA10, DMGDH, IFIT3, GRIP2, SMIM5, EXTL1, FLG, WNT11, ACADVL, MAST4, PFKFB4, FRZB, DNMT3L, SLC9A4, PIGZ, SPRR2A, GPT2, DNAH1, FGF21, IGSF6, C4orf36, DDX60, CASTOR1, NTN3, PSD4, RYR3, KDM7A, TNFSF13, SLC22A15, ZNF699, TPH2, EFNA5, CYP4B1, CKB, ANG, RASL10B, ERRFI1, FXYD3, POLR3D, PQBP1, IFRD1, GSN, FAM216A, PTN, YRDC, ABCC5, NIPSNAP1, UAP1, HOXB2, SPRR2F, TRPM6, GADD45A, FOXP2, APOL3, PLRG1, MGAT3, NAA15, FOXD2, LAMA3, RSRP1, SRM, PTGES3L-AARSD1, ANGPTL2, APOA1, GOT1, PARP9, PRDM6, PNPLA7, ENOX1, DDX10, BTN3A3, LTBP1, PLA2G2E, ACAP3, NPFFR1, CYGB, GBP1, SCN4A, LETM2, SFXN4, CBX7, MINAR1, SARS1, SMOX, AP1AR, CAPN9, BBOF1, SMIM14, DUS3L, ZNF239, SLC7A2, OR2M3, ADM, CFAP61, ADIRF, RIMBP3B, SSC5D, ING4, GRHL3, STPG3, TOMM20L, ACHE, PTGS2, NETO2, NOP56, ARIH2, CCK, DDIT4, C3orf62, CD177, LSM14A, ACSL5, AUNIP, AMY2B, ZNF77, ACSM1, PRDM16, SPMIP11, IRAK1BP1, CEP128, TNNT2, KRT14, PAG1, GPR61, CD160, KCNQ1, ENTPD8, FANK1, ITGA2, GFPT2, BCL2, LOC122455342, RNASEH1, TAP1, POLR2M, POLR3E, MAPK3, NMI, LRRC66, TBC1D10C, SEMA3C, RGN, MYO15B, RNF138, FRAT1, CARD16, LYPD1, CTXN1, MFAP2, KIF13A, LAMB2, UMODL1, PPAN, RRS1, TPK1, NR1D1, NUMA1, KLHDC7A, NCALD, FARSB, ADGRG6, GXYLT2, GPR146, HELZ2, IKZF3, SYNPO2L, ERAP2, MYH7B, GDAP1L1, C6orf141, ENPP6, ITIH4, WNT2B, MATN1, MUC20, KLF10, TCAF1, OLFML3, EBNA1BP2, RENBP, NAV2, SULT1A2, PSG11, SHC2, PYCR1, HSPD1, RABEPK, INHBE, PRSS23, C1QTNF1, EFEMP2, CLEC18A, ITGA10, ASNS, NTM, PGC, PPP4R4, HERPUD1, CCDC9B, THBS3, MAPK12, P2RY2, EPHA2, HCN3, CTU2, COL4A5, FBXL16, FGFBP1, ADM2, BTD, JAKMIP2, ADAM21, UBE2L6, MRAP2, IHO1, MYO1F, TM4SF5, GPA33, FRMD3, USP54, CAPN5, ITGA5, WDR75, LYZ, GLRX2, ERAP1, RRBP1, NKD1, FOXO6, NOLC1, MCTP1, H1-5, MEX3B, RHBG, IDS, MAPDA, SPOPL, PIWIL3, TMEM229B, PSG7, H3C14, SRSF7, GPR162, CDCA7, POM121L2, ALDH3B1, MYOF, PLA2G4E, S100A1, UPK2, IGF2BP3, PER2, UTP4, PWWP3B, FCGBP, CTSD, NDST4, RBP2, LRRC59, LAT2, EMILIN2, CALML4, ALS2CL, COLEC10, ANO1, AHR, FANCD2OS, MYL4, CD101, TOMM40, IPO7, PMEPA1, ZBTB20, SPDYE5, CDK5R2, IFI44, PPP1R15A, RDH16, SPATA20, KLRC2, PCDHGB3, GRIA3, CEACAM18, CYP3A43, RHOBTB2, TNFRSF10A, C1orf167, EFNA1, MYRF, MCC, ODC1, RBM27-POU4F3, AKR1C2, OSBPL6, CCDC174, PHF20L1, GALM, MARS2, PRRT2, PLAAT2, PCDHGB2, PLA2R1, SOCS3, GDPD3, ADRB1, B3GALT4, HCAR3, RNASEL, IL32, FZD2, NTN5, RASGRF1, HRC, ZEB1, GARIN1A, MYL7, MARCHF10, FUT1, LRP1, CCKAR, FAM3B, BNIPL, RPF1, CCDC146, OLFML1, PDZK1IP1, DUOXA2, OXNAD1, CYP4V2, MACROH2A2, MATCAP1, SPINK5, SLC16A6, IFI44L, OR10K1, ABCB1, ALOX12, VDR, BHLHE40, H1-0, LYPD6B, GABRR2, CCDC170, APLP1, EIF3D, EDN1, ABCE1, PES1, PAX8, GLMP, MYH13, KLK5, LURAP1L, PLEKHA4, KLF5, APOD, C9orf153, LONP1, OTUD3, NOL6, FAM86B1, PA2G4, SLC4A8, PCSK4, KCNJ13, PIK3IP1, TRIM25, IMP4, JAKMIP3, BLK, FGFR3, TGFBR3L, CRACR2A, SPTLC3, SYCE1L, TP53I11, NAT10, ZNF582, UTP23, DESI2, EEF1E1, DAND5, TUBA1A, FEZF1, UNC5CL, NTRK1, DRP2, CHAC2, PLXNA3, USP10, GPHA2, ZNF467, RPP40, CAT, SGSM2, RUMY4, SGMS2, PSCA, PLXNB1, PSG8, OGFRL1, RUVBL1, C9orf50, DAG1, MID1IP1, ANKRD1, DUSP1, PIK3R2, C11orf24, CNPY4, USP6, ERP27, EEIG2, INSYN1, ATXN2L, MAN1C1, ABCC3, BMP1, ASB16, MRPL12, CREB3L3, NR3C2, LRATD2, NIPSNAP3B, ITLN1, TPRG1L, IFIT1, KBTBD8, FLNC, LOC114841035, HOXB4, SYT5, NTF4, FRMD4B, SLC7A11, CFB, ANO8, MBOAT4, MIX23, NUDT4B, ZNF862, RGS16, SCART1, EXOC3L1, CEBPD, LY6S, SLC9C2, PTCD2, MYBBP1A, SH2B2, PSG5, SERPING1, WDR38, NARS2, HAO2, ARSA, HABP2, L3HYPDH, CXCL10, LYPD3, TAPBP, ARHGAP4, SPRR2D, KLC4, APAF1, SSTR1, PIGW, ZBED2, GTPBP10, LOC728743, TTLL11, ARVCF, WFIKKN1, POLH, LRRC3, KCTD7, REEP4, CTSS, ADGRA2, MPP1, LFNG, BUD23, PLAC9, SULT1C3, TP53INP1, EFNA2, DRC12, NPIPB8, CD24, CNTRL, KLHL5, QSOX2, PROB1, ANXA8L1, EPB41L4B, CFAP97, TMEM263, ARHGAP33, DAAM2, MAP2, TCEAL9, NEIL1, LARP4, SLC38A1, BNIP1, CTSO, PTGER1, UBAP1, UGT1A10, SCLT1, PRG4, LDLRAD1, FOLR1, ONECUT3, SLC22A14, B2M, ERVW-1, TTC27, DNAJB7, NUTM2D, MIMS2, PSG4, RGL4, DIO1, PARP3, CPNE4, AHNAK2, TRIB3, GSDME, ZNF257, CA2, ALDH1A3, EXTL3, ALDH3A1, CALCOCO2, TJP3, ANKRD35, TSPOAP1, FUT7, LDLR, PLAUR, PROSER2, NHLH1, GRN, ITPR2, GPR153, CYCS, RBCK1, TULP2, PDZK1, STRC, NAMPT, TSC22D3, LSM10, FUT2, HSPA9, AIF1L, SUPV3L1, SLC7A9, USP50, ABCG2, PAWR, SCN1B, CLCNKA, NUDT4, SYSRN, NUPR1, CMSS1, MEGF6, GPR161, GLUL, SYCE1, POU5F1, TNFSF15, DUSP2, AMN1, SH2B1, TRPV1, HSPA13, DR1, LRG1, AARS1, CLIP3, BORCS6, MYO7A, ANO9, SMAD6, IFFO2, CRY1, PDIA2, TES, KIFC2, MAP1LC3A, FIGNL1, TMEM35B, SIT1, RCAN1, DQX1, TCAF2, WDR77, MECP2, NIP7, TMEM37, PRDM1, PTPN12, VPS13C, DEPTOR, SLC17A7, PTPN13, FES, TSPEAR, TSPAN10, MXD3, RYR2, CRIP1, SSH3, DCDC2B, MYO15A, TENT5A, MICA, ZACN, KCTD14, C11orf52, GTPBP2, KATNB1, DCST2, TFF3, SLC5A12, ATP6V0A4, HSPG2, LAMC1, CENPV, CCDC50, UTP20, HOMER1, NXT1, CYP17A1, SRFBP1, BTN3A2, TLR6, SMPX, ZFP36L1, NARS1, EGFR, IFNE, PFAS, LDHD, IL36RN, DHX58, FRAT2, PRMT5, PSG9, PPP1R3B, SLCO2B1, ADAMTS7, FAM184B, SDAD1, ABCF2, GRPEL1, EIF2B3, IGFL4, ZNF671, GPER1, SLC31A2, FIP1L1, ESPN, C5AR2, ALOXE3, FAM151A, MYH4, TUBE1, INTS6, APOE, PHLDB2, TRIML2, TMEM52, MEIS3, MAST3, ZNF470, MSRB2, NOP2, KRT71, FHL2, NBEAL2, HAAO, H2BC13, IRF9, NOXRED1, NEB, SACK1E, MTO1, EPSTI1, CLCNKB, CGB7, POLR1B, ARHGAP27, IKZF2, ATF5, ZMYND15, BMF, ACKR4, RBKS, GM2A, CD7, NLRP4, PTPN22, PPM1K, CCDC59, SLC25A32, MTARC2, RCHY1, ADAMTSL5, SH2D3A, MELTF, MRPL1, TMEM82, CEL, PAQR8, SLC2A12, NOXA1, MSMO1, ZCCHC4, NXF3, ZSWIM5, AK7, SNX33, ATF7IP2, ZNRF3, SH2D5, C1QTNF12, SH2B3, NSG1, RPS6KA5, TAS2R4, INTS12, MICAL2, IZUMO1, SH2D2A, LRRC4B, CDH15, ZSCAN18, H4C5, URGCP-MRPS24, NDRG4, SH2D3C, XPO5, INPP1, PLD2, PRPH, B3GNT7, SPIRE2, ZNF711, TRIM45, PAM, GADD45B, ID2, ZNF598, GRPEL2, RASA4, RHD, SLCO2A1, KANK3, SPACA4, SLC34A3, NPM1, PIWIL2, CTIF, PPP1R3D, CAPN12, ZNF511-PRAP1, ADSL, FOSL1, DKK1, AFAP1L2, CPPED1, PBLD, CHRNA9, SPPL2B, HOXB9, PANX2, KLK11, TAPBPL, ETS1, RNASE4, SF3A3, PRAP1, RNF141, RARRES2, CYP4F12, COL20A1, MAP3K7CL, DMBT1, ART4, UNC93A, MRPL2, KIAA1217, ACVR1C, CCNO, IGF1, UBA7, DUSP12, SLC27A1, RAD23A, ZNF593OS, TP53INP2, GFAP, PLEKHS1, MYLK4, MTMR4, RFC2, IRF2, SKA1, GREP1, IGIP, MLPH, GFM1, AOC1, ETV5, FAM241A, LOXL2, COXFA4L2, RUNX2, GPR3, MTCL3, SYNGR1, XYLT1, WFDC1, DMPK, SPRY4, DAPP1, SQLE, SYTL2, ECHDC2, LZTS1, SMAP2, RNF175, NAA25, SEC24D, CILP2, PCDHGA5, PINK1, PKD1L2, NFE2L2, LYL1, COX6B2, DRC7, SLC38A2, IMPDH2, CLIP4, IQSEC2, GBP3, RGL3, GEMIN5, KDM4B, ZFR, TIMM50, MATN2, XBP1, CDH24, SLC2A10, DNAH17, GP1BA, APOL2, MARVELD1, RUBCNL, LONRF3, UST, WNT10B, EXOC7, PDK1, BNIP5, NKAIN4, GK, COX10, GARS1, MYH8, MAP3K6, RRP8, SRGAP2B, FN1, RASD1, CXCL8, ZMYND10, CDCA7L, EPHA8, PAPSS2, GPCPD1, DNAH6, LAG3, EBF4, CLIC5, KCNC1, ATP10D, BCAT1, STMN3, ZRSR2, WIPI1, GSDMB, NWD2, TBC1D3I, YBX3
